Source: Rummagene, which extracts columns of genes from supplementary tables. Genes are given as human symbols even where the study used another organism, and not in the table's order.

Genes (16): MYH9, CD9, HSP90AB1, SAA1, SLC4A1, CAMP, KNG1, YWHAZ, S100A9, OLFM4, SERPINA1, SAA2, LCP1, FN1, VCAM1, ITGB1
Column: fimmu-16-1646335.nxml-Table_2-Gene

Paper: PMC12464055
